Gene lists read by software from the paper's tables and supplementary files (Rummagene). Names were converted to human gene symbols, whatever the organism studied; row order is not kept.

Genes (10): RPS17, RPS18, RPS19, RPS20, RPS24, RPS25, RPS26, RPS27, RPS29, RPS5
Column: RA-014-D4RA05828C.nxml--Complex

Paper: PMC11575189
